Paper: PMC9365996
Gene lists read by software from the paper's tables and supplementary files (Rummagene). Names were converted to human gene symbols, whatever the organism studied; row order is not kept.

Column: Table_2.xlsx-Sheet1-Gene
Caption: scRNA-seq data analysis, which can avoid the interference of other cells in the TME (**Table S2**)  DEGs between hepatoma cells and normal hepatocytes  Click here for additional data file
Genes (853): PAFAH1B3, PSMD4, PSMG3, BIRC5, RPL26, SLC2A3, CCDC124, CIAO2A, MRPL42, PAK1IP1, LY6K, BHMT2, KLRD1, SOX4, SQSTM1, GIMAP4, ORM1, DAP3, APOA5, OLA1, COA6, GLB1, RPN2, RDX, FAM241A, TFPI2, CDKN3, CDH1, IFRD2, GADD45B, LCAT, WWTR1, HACD3, EGR1, VDAC1, CBX1, TMEM14C, CD302, MT1M, ALDOB, BCO2, KDM6B, DNASE1L3, SMARCE1, FABP1, IGFALS, CCT8, VMA12, TRAPPC3, NME1, CCT6A, CXCL16, NNMT, GTF3C6, CYP4V2, SLC39A7, INO80C, SLC50A1, SEC14L1, RPL17, FYN, CXCL2, GABARAPL1, PSMA5, IDH1, PYCR1, ZFP36L2, TPM1, NSFL1C, NR4A2, PDK4, EPAS1, VCX2, IFITM1, C17orf58, DPY30, IFT25, SAA2, PSMD3, EMC3, PSMD8, PAGE1, NTHL1, GLS2, RGS14, SERPING1, KPNA2, PSMD14, MIEN1, SERPINA3, MAGOH, S1PR1, UGT2B7, FGL2, PGAM1, SNAI2, TMEM38B, TAT, SOCS3, CD14, CCL4L2, BABAM1, IGFBP4, ALDOC, ATF5, NKG7, AMDHD1, A2M, CYP2A7, ADAMTS4, PSMC2, AKR1C3, MT1X, ZEB2, C8G, ADRM1, HP, ARPC1A, CRIP2, ARHGDIB, GPX2, MCM7, CNOT6L, CD4, UFD1, LAGE3, ID1, TMT1A, TIMP2, GPATCH4, LIFR, ENO3, EIF5AL1, ARL6IP1, PAGE5, DDX3X, UBE2I, CTAG2, IGFBP2, RIDA, CUTA, COX7A1, MT-ATP8, ACADS, ATP5F1D, DIO1, ILF2, ETS2, VMO1, LONP2, TOMM40, MT-ND3, CDK4, SLC25A5, ACSL1, TOP2A, PLIN5, GADD45G, NR4A1, MRPL24, HSPG2, KDELR3, SOCS2, IFITM2, EIF3H, COMMD4, JCHAIN, ZNF706, NPW, GPC3, GCH1, COMMD3, NABP2, MRPL45, SCD, RAB5C, SCPEP1, NR1I3, ATP5MC1, GTF3A, ARPC1B, NSMCE2, APOF, MRC1, CLDN5, JUNB, NELFE, RAMP3, CXCL6, RAMAC, HLA-B, TATDN1, BNIP3, FCGRT, BTG1, HSPA9, MS4A6A, LIMCH1, OIT3, ZFP36, FABP5, SRGN, FASN, PSMB5, TAF9, TMEM14B, DDX1, EBP, CETP, CKS1B, HACL1, LYVE1, UROC1, CD93, GSN, GLYAT, TUBA1C, LDB2, COPS5, PDZD11, IFI16, RPF2, OSGIN1, ZFTRAF1, PDCD6, CCT5, PLA2G2A, MIDN, FCN2, NQO1, NR0B2, GRINA, SPRYD4, MRPS15, SMIM24, TMT1B, CSNK2B, PET100, TMEM9, CCDC167, CMTM8, TFF2, MRPS18B, RFC4, CCDC34, BOP1, DHCR7, ACAA1, MAGI1, ASPH, CYP4F3, GAGE13, SLC38A2, FCGR2B, CDKN2A, LSM4, UQCC2, NPDC1, MSRA, MRPS7, PANK1, NDUFB1, NOP16, GLYATL1, CTTN, ATRAID, TCP1, DUSP1, UGT2B10, IFT20, ZFAND1, ALDH1L1, CCT7, GHR, FADS2, ACOX2, FGB, CPQ, MEA1, PHB1, AGXT, GNL3, CYP4A22, MT-ND4, TTR, ERG28, CYP3A4, PTMS, ANP32A, PRDM1, UBE2C, ADISSP, NDRG2, COTL1, MFSD2A, AKR1C2, EFNB2, NHERF1, CPS1, COPRS, DCAF4L2, HAAO, POLDIP2, DDX39A, SLC7A2, MAF1, PLSCR4, CCT2, AKAP12, NSDHL, NUDCD2, MED8, DCTPP1, FOS, TRIM16, CHIC2, HS3ST3B1, MGP, AKR1C1, TINAGL1, RNF7, TKT, SPINK1, ADGRL4, MAF, PER1, ALDH3A1, ZNHIT3, TMEM147, IL1RAP, METTL23, CYP4A11, JUND, TMEM123, GALK1, VPS25, MRPL18, PELI1, CPVL, HLTF, ACTL6A, MARCO, CRIM1, ASPDH, UBE2T, GSTM3, LSM2, LECT2, MT1F, SHARPIN, ITPA, IL6ST, HEXA, AR, MT-ND2, PEMT, DLC1, HPR, CCL15, MT-ND5, PRXL2A, PPP4C, DDOST, NARS1, TSC22D3, HMGB3, CFHR4, ADH4, SULT1A1, SLC39A14, DCAF13, DNPH1, AFM, ADGRF5, CLDN10, CENPW, HPX, LTAP1, AZGP1, CD55, SERPINA11, C4BPB, DDX49, PDIA6, TUBG1, LSM10, PTPRB, PNRC1, PCLAF, LTO1, CYP8B1, SELENOM, SNF8, CTSA, LRRC59, GNLY, RNASE4, HSD11B1, BCHE, TIMMDC1, CD24, TUBB, FBP1, PSMC5, MSMO1, ACAT1, F2R, SARAF, TUBB2A, CIDEB, AHCY, PRELID3B, GNG11, FKBP8, UBE2V2, IFI27, RAPGEF5, MT1E, NAXE, COXFA4L2, RAMP1, GGCT, NAA20, PPP2CB, TPM2, GABARAP, MT1H, PRKDC, SNRPD1, ALDOA, GMFG, STOM, BID, RBP5, F9, PLPP3, FLT1, NOC2L, PSMD2, TPD52, C9, GALE, MMAB, MRPL3, ACADVL, CD5L, SERPINB9, NTN4, RBIS, FDPS, PTGDS, ITIH4, MTCH1, CHI3L1, EEF1E1, FXYD1, ASS1, ALG3, COA4, HMGN2, SNRPA1, LACTB2, SLPI, CLEC4M, GLTPD2, GTPBP4, SPON2, SPP2, TMEM101, BKGD, SERPINA4, NAA10, CYP2C8, CRHBP, TXNRD1, GFUS, PSMD11, TALDO1, HEXB, MRPL10, MT-ND6, IL33, ADAMTS1, ARL4D, B4GALT1, DTYMK, AKR1B10, SPINT2, C3, PFDN6, MAGEA3, ZSCAN31, APOLD1, MPC1, PYCARD, KDELR1, CTH, PPP1R16A, ECHDC2, CBR1, CSRNP1, GTSF1, SAA1, PSMC4, BCAM, VPS37B, HMGN1, SH3YL1, SIK1, BSG, TPT1, RDH11, AREG, CYC1, ESRRA, GLMP, ITPRIP, BOLA3, MBL2, TMED9, UBD, MPC2, ITGB1BP1, AP2M1, PPIC, FGF19, MAGEA6, ANXA10, WDR45B, KRT7, EPB41L4B, CEMIP2, SLC25A39, CD36, DUT, CYP17A1, F8, SLC22A1, C1R, TP53I3, STMN1, NBEAL1, NPM3, ANAPC11, RIOX2, SAT1, PFN2, APEX1, CDC123, MCL1, PSMB3, RRS1, COA3, PSMB2, HLA-E, CAVIN2, HAMP, MRPL36, GAGE2A, IGFBP7, CSTB, A1BG, CCL2, COPS6, EXOSC4, ECE2, VCF1, ADSL, MEF2C, PGC, LPAR6, PARP1, INSR, RUVBL2, CYP2C9, TCIM, TPI1, ORM2, ATP6V1F, NRBP1, RBCK1, SLC38A4, FTCD, AUP1, C5, CFHR3, RCAN1, TTC36, SDS, TGM2, GUSB, CDKN1A, SORL1, HAO2, RHEB, STEAP1, MRPS23, MID1IP1, ANXA2, MAD2L2, CCL3, RAN, TRIM22, NEK6, ETS1, KLF2, IMPDH2, MRPS10, ENG, CHCHD3, POLR2K, AQP1, IGF1, TMCC1, VCX, VBP1, RBP1, MT-ATP6, FOSL2, DDIT3, MLX, MRPL37, LMAN2, HMGA1, PBLD, CD69, TIMCC, RND3, CKB, BRIX1, POLR2H, PDZK1IP1, LAPTM4B, UGDH, MASP2, ARMCX3, PCNA, BUD23, TMEM14A, PLAC8, APCS, GAGE12H, CCL14, RAC3, MT-ND4L, MZB1, CSTA, CYP2E1, TCF4, YBX3, PGK1, TMEM106C, MAGEA1, COX7B2, TAX1BP1, CST7, CCT3, PAGE2B, EPHX1, MRPL15, DNAJC8, MT2A, GPAA1, PGD, TIMP1, PCK1, RDH16, HMGCS1, SQLE, TEX264, DUSP5, HPD, EIF6, MRPS12, ACAT2, SPP1, NPM1, RTCB, GDF15, ASPG, EMC2, PDE4B, VCX3A, HGFAC, FXYD6, EMP1, TXNDC12, CACYBP, GSTA4, SLC40A1, NFKBIZ, CLIC1, CFLAR, GSTP1, PDHB, CCL4, AP1S1, ASGR2, XRCC6, KLF9, RUVBL1, TXNIP, LGALS4, PLOD1, ATP6V0B, MTDH, ELF1, EEF1G, NAMPT, SLC35B1, RAD51C, CRP, CTSE, C4BPA, U2SURP, NHERF2, HAL, GRN, TINAG, SLC22A7, GPS1, STX10, SLC25A33, CHD1L, PUF60, GAGE1, AGR2, MAGEC2, CDC20, RGS1, PPP1R3B, MDK, PRG4, C11orf96, SLC23A2, IL17RB, MVB12A, EIF3D, G6PC1, S100P, PTPRC, TGFBR3, RAB13, IDI1, KLHDC3, FCN3, PGP, SELENOW, CFP, IGF2, ANG, ATP6V1C1, SLC25A47, KRT10, GYPC, CLEC1B, COL18A1, CCL5, PTTG1, GGH, RASGEF1B, PRCP, AQP3, MT1A, THOP1, PIR, PA2G4, RANBP1, KLKB1, POLD2, KLF4, SNRPB, DDAH2, SF3B4, CYBA, ENO1, SNRPE, TMEM98, BAG2, ANAPC5, PGLYRP2, THBD, NUTF2, PDIA3, ATIC, TUBA1B, CYP2B6, PRPSAP1, PKM, TBCB, RAB5IF, SDC2, RHOB, CLEC4G, SLC13A5, STOML2, AATF, NOP56, C8orf33, ACP1, NR3C1, PCYT2, JPT1, H2AZ1, CLEC3B, STAB1, FUNDC2, LYZ, SNRPC, FOSB, PHPT1, NEU1, MT1G, TNFAIP3, G6PD, HRG, SERINC1, LRG1, CFHR2, CXCR4, MRPS16, SGK1, MANF, APP, GPT2, ZCRB1, NHP2, GPT, KLRB1, SAA4, COPE, SLC39A1, GNMT, PFDN2, ARMC1, MRPL13, MRPL9, APOC3, MAT1A, SMIM20, EPSTI1, FAM167B, TMEM97, HTATIP2, MRPL12, PIGT, LRPAP1, ZFAND5, UTP18, TOMM22, CREM, MRPL14, HDAC2

Column: Table_1.xlsx-Sheet1-Gene
Caption: Subsequently, we analyzed DEGs between tumor and normal tissues (**Table S1**)  DEGs between tumor and normal tissues identified by Seurat’s FindClusters function  Click here for additional data file
Genes (184): PARP8, APOA2, APOC1, SDC2, AKR1C1, IL7R, ALOX5AP, AKR1B10, CALD1, SYTL3, CD8A, GATM, TMEM176B, CD5L, AREG, GPR171, PDE4B, GAGE1, ETS1, UBD, MDK, KLRB1, EPHX1, CYP17A1, GPC3, GZMK, LGALS4, FGL1, CRTAM, HAMP, MARCO, SPP1, GZMM, CD24, SERPIND1, KLRD1, RARRES2, GZMA, CD48, CP, SERPINA1, CFHR1, SRGN, NR4A2, APOH, MGST1, CMC1, HCST, AMBP, CD247, GPX2, GSTA1, SERPINA6, BIN2, DNPH1, ADGRE5, GZMH, F2, TMEM97, GNG2, PRAP1, PYHIN1, IGFBP1, BAAT, CD3D, KNG1, CISD3, ANGPTL3, CORO1A, YPEL5, CBR1, COA3, WIPF1, CYTIP, ACAP1, GC, TUBA4A, RAMP1, AKNA, SLC2A2, SPINK1, KLRF1, CCND3, CEMIP2, ALDH1A1, TF, NME1, STAT4, NUPR1, CLU, AKR1C3, TMEM14A, CNOT6L, APOC2, PCBD1, NQO1, BNIP3, PRF1, GPR65, AKR1C2, ITIH2, FN1, PPP1R16A, SLA, CTSW, FAM177A1, PTGER4, PON2, KLRG1, AGT, ZNF331, CST7, UGDH, RHOH, PTPRC, DUSP2, GZMB, RUNX3, S1PR5, PIP4K2A, FCN3, REL, CYB5A, AHSG, ISG20, CD160, CYP2D6, TPM1, MPC2, TFF2, AKR1C4, FGG, PIK3R1, ZFP36, APOE, STK4, XCL2, CXCR4, SH2D1A, TM4SF4, GABARAPL1, CES1, RBP4, SCD, GGH, CD7, BCHE, SERPINF1, ASGR1, APOB, CCL5, KRT18, CCL15, CTTN, CYP27A1, RAB13, IFITM1, GALK1, APOM, COXFA4L2, VPS37B, KRT8, CREM, ZFP36L2, STK17B, BEX3, PTGR1, PLAC8, SH2D2A, PRKCH, FYN, CCNH, SERPINC1, CD3E, TMEM176A, ZEB2, CD69, UGT2B4, VTN, CHST12, NKG7, RNF125, PPP2R5C, CCL4

Column: Table_3.xlsx-Sheet1-Genes_related_to_hepatoma_cell_evolution_based_on_pseudotime_analysis
Caption: differentiation states, which influence tumor cell differentiation and progression, as well as patient prognosis (**Table S3**)  Genes related to hepatoma cell evolution based on pseudotime analysis  Click here for additional data file
Genes (550): TINAG, HLA-DPB1, CYP4A11, PXMP2, TAGLN, RAMP3, LST1, FBP1, SPP1, ERRFI1, WFDC2, DUSP23, LDB2, APOB, COL4A2, LYZ, LGALS1, MAGEA1, IQGAP1, PLAC9, HSD17B6, ARL4C, CYP8B1, CTSS, A1CF, FILIP1, AKR7A2, MPC2, SH3BGRL3, CD36, HSPG2, GYPC, BEX3, MAF, ADAMTS4, SLCO1B1, MAGEA6, UGP2, PAH, CPM, PRSS23, S100P, TIMP2, FXYD5, EMP1, MS4A6A, SEC14L1, KHK, VNN1, ALDH3A1, COX7A1, YBX3, TCF4, C19orf33, TSPAN7, SULT2A1, HLA-DQB1, IFI27, RAMP2, TMEM97, IGFBP1, CALCRL, PCYT2, CBR1, HP, RILPL2, CRHBP, DEPP1, UBD, PLA2G2A, LHFPL6, LAPTM5, TM4SF18, TXNIP, MYL9, CD93, KLF2, AKR1C2, MT1G, ITM2B, ANG, CFHR1, UGDH, CSAG1, NENF, SDC4, CLDN5, MAP1B, HSD17B2, EI24, OSGIN1, MTHFS, CPE, TIMP3, ACAA1, F10, CHPT1, ADGRF5, ANXA4, RNASE4, VCX3A, COPRS, PKM, FETUB, CTTN, RNASE6, SERPINA5, FAM3B, TPM2, AHSG, ACSM2B, TKTL1, CD302, NDUFAF8, LPAR6, CARD16, EPCAM, COXFA4L2, CREG1, CYP7A1, BHMT, CFHR2, SPP2, ADAMTS1, SLC22A7, FABP1, SLC38A3, CXCL8, CCL14, GPX3, TMEM204, ADGRL4, MRC1, ANPEP, MS4A4A, NAT8, CP, HLF, APOE, CTSF, LEPR, C4BPB, REX1BD, TPM4, CLDN6, BAAT, SOCS3, GAGE1, NRP2, ITGB2, SPARC, BCHE, PCK1, LEAP2, NDFIP1, ETNK2, ITM2A, ASGR1, SERPIND1, VCX2, CKS2, LTO1, GNG11, CFH, AGR2, NPDC1, ANXA5, ETFRF1, GAGE2A, IFI27L2, G6PC1, LY96, COL6A2, PLPP1, CFP, F2R, PDK4, COL4A1, STAB1, SAA1, TFPI, ID3, TIMP1, SOX4, SMTN, APOLD1, CD53, SLC2A3, ADIRF, MDK, KRT18, CAV1, SH3BP5, ANGPTL8, MST1, SLC22A1, EGFL7, MFGE8, CCL4, GAGE12H, SH3BGRL, PRSS3, CAVIN2, TM4SF4, CD74, ADH1B, SORD, SERPINA3, SPRY1, CRP, PLPP3, CYP17A1, RGS2, DPYS, SPON2, CCL15, GATM, RNASE1, CDO1, C1orf162, GC, GPC3, ARID5B, BGN, SERPINF2, PLP2, PAGE5, CEBPD, A1BG, HCLS1, NR1I3, ANGPTL3, TYROBP, IL13RA2, NQO1, RDH16, CLEC2B, EPAS1, SERPING1, ADI1, THY1, TMEM160, FCER1G, F2, GAMT, EMCN, TMEM88, C1orf54, RARRES2, EGR1, FILIP1L, VIM, NOTCH4, PTPRB, CRIP2, ADH1A, PLVAP, TPM1, ALDH2, LDHB, HSPA6, PGRMC1, ID1, PDZK1IP1, TTC36, ACAA2, SLC27A2, SLC2A2, FMO5, KRT8, MUC13, UGT2B7, CD68, HLA-DRB1, C5, GJA4, GNAI2, KRT19, ELF1, ITIH2, NUPR1, RAB31, AADAC, CPB2, CCL26, GSTA1, CFB, TUBA1A, ST6GAL1, DMKN, PAGE1, GLUL, MAGEA3, FGGY, AGT, EMP3, CYP3A5, MASP2, CD4, LGALS3BP, ASAH1, DAB2, ITIH3, TM4SF5, CPS1, ALDH1L1, CLEC4G, COXFA4L3, LIFR, BOP1, HAL, KLF4, FRZB, TCEAL9, SDC2, APOC3, MT1X, FXYD6, PRAP1, ESAM, FMO3, SERPINA6, ALDOB, PLAC8, RGS10, PON3, ABCA6, MT1E, SCD, DNASE1L3, TINAGL1, RAMP1, HLA-DQA1, IFI16, HEBP2, C8G, MAGEA4, EDNRB, FABP4, PECAM1, PPP1R14A, GIMAP7, GSN, TFR2, ZFAND2A, NR0B2, TSPAN8, SLC25A47, APOH, CHI3L1, COX4I2, TFF3, VCX, FOS, TM7SF2, GMFG, ARG1, C1QA, ACTA2, ANXA1, ZEB2, CFHR3, ASGR2, RGS5, CKB, AFM, AQP9, CAVIN1, CLEC1B, GIMAP4, DIO1, APOA2, SHBG, FGL2, CYP3A4, C1QC, STC1, SERPINC1, RGCC, GSTP1, PAGE2B, CYP2A6, LGMN, CCDC85B, RGS1, CCND1, UCHL1, UACA, HPN, SLPI, AIF1, PLTP, HPR, TFF1, C1QB, UGT2B4, LCP1, HPX, TNFSF10, TUBA1C, AOX1, CHCHD10, FAM167B, AKR1B10, HLA-DQA2, GLYCTK, SPARCL1, TGFBR2, NR4A2, PCBD1, DCXR, FGL1, FXYD1, NOSTRIN, RBMS1, PHYH, RBP4, PPP1R16A, ELF3, UGT2B15, SRI, UGT2B17, IGFBP2, SERPINF1, IGFBP7, CD14, CYP27A1, FABP5, PAGE2, CCL16, SRGN, FCN3, GGH, AP1S2, ARHGDIB, SELENOW, APOC2, C4BPA, HLA-DRB5, FXYD2, PTGDS, TTR, GLUD1, FCN2, DEFB1, FGF19, KNG1, GAGE13, BTNL9, GPAM, FOLR2, HIGD1B, UPB1, FTCD, ZNF331, ALDH7A1, FCGR3A, TMEM176A, ADH4, GADD45G, CD24, SPINK1, F12, AKR1C3, PLG, HCST, TFF2, CXCR4, APOA5, ORM1, PRAME, AKR7A3, CYP2C9, GPNMB, GPR183, ACSM2A, APCS, CYP2E1, HLA-DPA1, TF, SDF2L1, CETP, NAPRT, CLEC14A, GTSF1, PRODH2, LY6K, ORM2, HPD, HRG, NHERF2, GNMT, HYAL2, APOM, CLU, AKAP12, TDO2, JUNB, TSTD1, MS4A7, HLA-E, HMGCS2, GLB1, CCL20, AZGP1, MAT1A, ADH1C, UCP2, SAA4, TACC1, FLT1, HSD17B13, ITIH1, PGC, APOA1, IGSF6, TSC22D3, S100A4, COTL1, FGFR2, CTSE, SLC27A5, GLYAT, MEF2C, SERPINA7, RBP7, ENG, ICAM2, S100A11, MGP, ASPDH, MSN, PGLS, S100A6, FCGR2A, COL18A1, MRPL41, ARHGAP29, CYP4F3, ACOX2, SLCO1B3, PON1, BSG, CYBA, CYP2D6, AGXT, ALDOA, TAT, SDS, SLC33A2
